Paper: PMC8236981
Source: Rummagene, which extracts columns of genes from supplementary tables. Genes are given as human symbols even where the study used another organism, and not in the table's order.

Column: fendo-12-704845.nxml--Factors
Caption: each stage of AAA pathogenesis; targeting these substances may aid in AAA mitigation ( **Table 1**)  Summary of PVAT-derived factorsCRPMCP-1MMPsAngptl2PDGF-DVEGFleptinT cellsPROK2MAP4K1stromal cellsEVs miR-221-3p
Genes (7): CCL2 CRP LEP MAP4K1 PDGFD PROK2 VEGFA
